Source: Rummagene, which extracts columns of genes from supplementary tables. Genes are given as human symbols even where the study used another organism, and not in the table's order.

Genes (5): BCORL1, SDHA, RET, ESR1, SLX4
Column: diagnostics-14-01577.nxml-Table_2-Gene

Paper: PMC11276045
